Gene lists read by software from the paper's tables and supplementary files (Rummagene). Names were converted to human gene symbols, whatever the organism studied; row order is not kept.

Genes (5): BMI1 SOX2 CD44 NANOG TP53
Column: OncolRes-33-50505.nxml-Table_2-Gene

Paper: PMC11964876
